Paper: PMC9548358
Source: Rummagene, which extracts columns of genes from supplementary tables. Genes are given as human symbols even where the study used another organism, and not in the table's order.

Column: FSN3-10-3282.nxml--Sample
Caption: levels and two fermentation types (S. cerevisiae yeast and MFSD) as presented in Table **1**  Treatment studied in the present studyType of fermentationF1F2F3F4F5F6F7F8F9F10F11
Genes (9): ATP5PF, F10, F11, F2, F3, F5, F7, F8, F9
